Paper: PMC9036134 (part 11 of 32)
Gene lists read by software from the paper's tables and supplementary files (Rummagene). Names were converted to human gene symbols, whatever the organism studied; row order is not kept.

Column: mmc6.xlsx-TableS5-Unnamed_57
Caption: with increased granularity. We performed MEGENA on the transcriptomic data corresponding to each sex (**Tables S5**)  Table S5. Female ferrets: MEGENA network module composition, related to Figure 4
Genes (104): ACAA1, ACAD9, ACAP2, ADSS2, ALG14, ANKRA2, AP3M1, ARHGEF1, ATF1, BRD9, C5orf15, CDK5RAP3, CDK9, CEP95, CERKL, CHMP2B, CLPX, CNEP1R1, CPSF2, CUL4B, CUL5, DCPH1, DPP8, DPY19L4, DUSP11, ERP44, EXOC1, FAM135A, FBXL3, FGD3, FOXN2, FRS2, GCC2, GEMIN7, GHDC, GOLGA1, GXYLT1, HACD2, HCCS, HEATR4, HS6ST1, HYCC1, IBA57, IDE, IP6K2, IPO8, KDELR2, KIFC2, KLRF1, KPNA3, LMBRD1, LNX1, MAK16, NAPG, NHLRC3, NIPA2, NME7, PAPOLA, PPIG, PPIP5K2, PPP2CB, PPP4R2, PRMT2, PRPF31, RAB11FIP3, RAD9B, RAP1B, RASA2, REEP3, RIOX1, RMC1, RNF40, SCML2, SDE2, SEC24A, SEC63, SH3GL1, SLC35B3, SLC35F5, SLC35G1, SLC38A6, SNX13, SP3, SPOCK2, SPRED2, STAM2, STT3B, STX7, TAPT1, TKFC, TM9SF3, TMED2, TMED4, TMEM135, TRAM1, TWF1, UBE2V2, USP11, USP33, WAC, YIPF6, ZDHHC20, ZNF624, ZNF706

Column: mmc6.xlsx-TableS5-Unnamed_58
Caption: with increased granularity. We performed MEGENA on the transcriptomic data corresponding to each sex (**Tables S5**)  Table S5. Female ferrets: MEGENA network module composition, related to Figure 4
Genes (62): ACP6, AGAP2, ANKRD49, ATP11C, ATP7A, ATXN10, AVPI1, CCM2, CDCA4, CDIN1, CEP164, CFAP58, CHAF1A, CLEC2B, CRADD, CYP2S1, D2HGDH, DENND6A, DNAJB9, EFR3A, ENKUR, ENO3, EVI2B, FAM3C, FRS3, GABBR1, GALNT12, GIN1, GPR18, IFT27, IGFLR1, INCENP, LCA5L, LIG1, LRRC14, ME2, MFAP3, NR3C2, NUDT14, OTUB1, OTULINL, P3H1, PRXL2C, PTPRS, RAD51D, RFWD3, RNF145, RPAIN, SAMD8, SENP7, SPOP, SPRTN, SPSB3, STKLD1, STRN3, SYTL1, THAP5, TLR1, TMEM214, TMEM53, UBXN2B, USP5

Column: mmc6.xlsx-TableS5-Unnamed_59
Caption: with increased granularity. We performed MEGENA on the transcriptomic data corresponding to each sex (**Tables S5**)  Table S5. Female ferrets: MEGENA network module composition, related to Figure 4
Genes (70): ABCF1, ADGRL1, ADPRS, AKAP8, ANKRD10, ATG16L1, BYSL, CACNA2D2, CACNB3, CCDC102B, CCDC69, EARS2, EFCAB12, EIF2B5, ENOPH1, ESYT1, EXOSC10, FAM111B, FAM219B, FOCAD, FTSJ3, GBA2, GCDH, GEMIN5, GSTZ1, HAS3, ING5, IRAK4, ITFG2, LAPTM4A, LIX1L, MAP3K4, MBD2, MBOAT1, MMAB, MORC2, MRAP, MSANTD4, NOL9, NR6A1, NUBP2, PARP1, PDCD11, PHF13, PLK2, POLR1C, PRX, PUS7, QDPR, RBM28, RNF215, RNF34, RPUSD4, RTF1, SART3, SF3B3, SHROOM2, SPINDOC, SPOUT1, TMOD4, TRAP1, TRIM35, TSPOAP1, TSR2, TTC5, UBTF, URB2, WDR91, XPC, ZDHHC23

Column: mmc6.xlsx-TableS5-Unnamed_60
Caption: with increased granularity. We performed MEGENA on the transcriptomic data corresponding to each sex (**Tables S5**)  Table S5. Female ferrets: MEGENA network module composition, related to Figure 4
Genes (40): AGO1, AMER1, ANKRD52, ANKS6, ARPC3, ARPC4, CD48, COG1, DPH5, DYRK4, EMC7, FAM32A, GOLGA3, HDAC2, HERPUD2, HOMER1, KICS2, KLHL3, LAMTOR5, MYL12A, NDFIP2, PITRM1, POLL, POP1, PPP1R2, RAB27A, RGS20, RPAP1, SMPD4, SNRNP27, SOCS7, TGFBR3, TIMM8B, TMEM175, TTI1, USP36, ZBTB39, ZBTB40, ZFYVE28, ZRANB3

Column: mmc6.xlsx-TableS5-Unnamed_61
Caption: with increased granularity. We performed MEGENA on the transcriptomic data corresponding to each sex (**Tables S5**)  Table S5. Female ferrets: MEGENA network module composition, related to Figure 4
Genes (29): AARSD1, ABCF2, ALDH4A1, AMZ2, C6orf47, CCDC124, CCDC71, CD53, CHCHD5, COA3, DDX41, ECT2, FNDC1, GOT1, KLC4, KLHL38, MRPS18A, PEX19, POLR2D, PPP2R1A, RHOBTB2, SEC13, SF3B2, SLC15A4, SPAG4, TFIP11, TNFRSF6B, VCP, WDR24

Column: mmc6.xlsx-TableS5-Unnamed_62
Caption: with increased granularity. We performed MEGENA on the transcriptomic data corresponding to each sex (**Tables S5**)  Table S5. Female ferrets: MEGENA network module composition, related to Figure 4
Genes (18): CALML4, CDC25A, CLPB, CTPS1, DNMT1, EXO1, FAM120A, FHL2, GMPPB, KIFC1, MCM3, NCAPD2, POFUT1, RFX2, SSRP1, TAF12, YPEL5, ZNF609

Column: mmc6.xlsx-TableS5-Unnamed_63
Caption: with increased granularity. We performed MEGENA on the transcriptomic data corresponding to each sex (**Tables S5**)  Table S5. Female ferrets: MEGENA network module composition, related to Figure 4
Genes (19): ACOT7, ARHGAP25, BFSP2, CAMK1, CD180, CD37, COQ8A, DAPK2, FBP1, GPRC5C, KLHL22, PSRC1, RAB44, RRP12, SPSB2, STX3, TGM2, TNNI2, ZRANB1

Column: mmc6.xlsx-TableS5-Unnamed_64
Caption: with increased granularity. We performed MEGENA on the transcriptomic data corresponding to each sex (**Tables S5**)  Table S5. Female ferrets: MEGENA network module composition, related to Figure 4
Genes (50): ASPHD2, BCS1L, CCAR2, CCDC12, CCDC137, CCDC47, CCDC83, CDC73, CDK4, CLK3, DALRD3, DDX49, DENND4A, DHPS, DHX37, EEFSEC, EIF4A3, ELAC2, FARSA, GNL1, GRWD1, HNRNPK, INSRR, JMJD4, KIAA0753, LONP1, MCAT, MEN1, MYBBP1A, NT5DC1, NUDC, OPA3, PCYOX1, PHGDH, PKD2L2, POLR3E, PRMT6, PSMG3, RBM10, RING1, RRP9, SNED1, STK25, TGFBR1, THOP1, TPGS2, TRIM28, TUFM, VAMP4, ZFPL1

Column: mmc6.xlsx-TableS5-Unnamed_65
Caption: with increased granularity. We performed MEGENA on the transcriptomic data corresponding to each sex (**Tables S5**)  Table S5. Female ferrets: MEGENA network module composition, related to Figure 4
Genes (34): AGAP3, ATP13A3, BLTP1, CEP85L, GET4, GPCPD1, HIF1A, IDH3A, IL4R, INTS5, ITGAV, JMJD1C, LCN12, NIPBL, PCGF2, PDLIM5, PHIP, PLA2G7, PPP1R12A, PPP2R5A, PTPRC, ROCK1, SGK1, SLC35A3, SLC61A1, SLC7A11, ST8SIA4, STAG2, SUCO, USP21, WASHC4, ZBTB33, ZDHHC13, ZSCAN23

Column: mmc6.xlsx-TableS5-Unnamed_66
Caption: with increased granularity. We performed MEGENA on the transcriptomic data corresponding to each sex (**Tables S5**)  Table S5. Female ferrets: MEGENA network module composition, related to Figure 4
Genes (29): ABCB1, ABI3BP, ARMCX3, ATG5, C1orf198, CCDC18, CDK20, CEPT1, CUL2, DHH, DOCK4, DRAM2, EIF2S2, FDX1, FXR1, GTF2F2, HSPD1, LNPK, LRSAM1, MAT2B, NSMCE2, NUDCD1, PACRGL, POLR2M, PPIH, S100A1, SEC23A, SYPL1, VPS35

Column: mmc6.xlsx-TableS5-Unnamed_67
Caption: with increased granularity. We performed MEGENA on the transcriptomic data corresponding to each sex (**Tables S5**)  Table S5. Female ferrets: MEGENA network module composition, related to Figure 4
Genes (38): AAMP, ABHD12B, ANKRD12, APC, ARID4A, ARMC9, ASB8, CCDC167, CCNT2, CLTB, CNPY4, DDRGK1, EIF2B2, ENTR1, FAM8A1, FBXO38, ISOC2, KRAS, MED23, MTMR7, NGRN, POLG2, PUM2, RNF187, RSPH1, SAP30L, TARDBP, TEX14, THOC2, TMEM203, TMEM87B, TMEM91, VEZF1, ZCCHC8, ZFC3H1, ZFTRAF1, ZNF264, ZNF394

Column: mmc6.xlsx-TableS5-Unnamed_68
Caption: with increased granularity. We performed MEGENA on the transcriptomic data corresponding to each sex (**Tables S5**)  Table S5. Female ferrets: MEGENA network module composition, related to Figure 4
Genes (33): ABITRAM, ACADM, BNIPL, CCDC90B, COMMD8, DNAJB4, ETFA, ETV3, FCF1, GINM1, GPATCH2, HSDL2, IL12A, IMPA1, ITFG1, LDHA, LYSET, MICU2, MMAA, NDUFB5, NDUFV2, PIGK, POMP, PRELID3B, PSMB7, PTPN2, RABGGTB, TMCO1, TMEM184C, UBA3, VTI1B, YIPF5, ZDHHC6

Column: mmc6.xlsx-TableS5-Unnamed_69
Caption: with increased granularity. We performed MEGENA on the transcriptomic data corresponding to each sex (**Tables S5**)  Table S5. Female ferrets: MEGENA network module composition, related to Figure 4
Genes (14): ACTR8, ATP5F1C, CFAP210, DNAJC7, ERLEC1, IKBKG, NDUFA12, RPP25, SEC11A, SEC11C, SMIM15, SRP14, SSR3, UFM1

Column: mmc6.xlsx-TableS5-Unnamed_70
Caption: with increased granularity. We performed MEGENA on the transcriptomic data corresponding to each sex (**Tables S5**)  Table S5. Female ferrets: MEGENA network module composition, related to Figure 4
Genes (8): EIF5A2, ELOC, FNTA, INTS12, MCEE, MITD1, NUP42, UQCR10

Column: mmc6.xlsx-TableS5-Unnamed_71
Caption: with increased granularity. We performed MEGENA on the transcriptomic data corresponding to each sex (**Tables S5**)  Table S5. Female ferrets: MEGENA network module composition, related to Figure 4
Genes (11): ACE2, AMBP, COPS2, COQ10B, MCTS1, MMP2, NIPSNAP3A, PSMD12, RAB34, RPAP2, ZSWIM9

Column: mmc6.xlsx-TableS5-Unnamed_72
Caption: with increased granularity. We performed MEGENA on the transcriptomic data corresponding to each sex (**Tables S5**)  Table S5. Female ferrets: MEGENA network module composition, related to Figure 4
Genes (12): AP4E1, CHUK, GLIPR1L2, HAUS6, MCCC2, MLH3, PIGB, POLR3C, RMDN1, SEC24B, TMX3, ZFYVE16

Column: mmc6.xlsx-TableS5-Unnamed_73
Caption: with increased granularity. We performed MEGENA on the transcriptomic data corresponding to each sex (**Tables S5**)  Table S5. Female ferrets: MEGENA network module composition, related to Figure 4
Genes (21): AIP, ARFGAP1, CARNS1, CD2BP2, FBXL12, GTF2F1, HPS6, MBTPS2, MYSM1, NELFB, NHLRC2, PFDN2, PUF60, SAYSD1, TGM7, TMEM18, TMPRSS6, TRMT61A, UTP3, ZBED6, ZNF581

Column: mmc6.xlsx-TableS5-Unnamed_74
Caption: with increased granularity. We performed MEGENA on the transcriptomic data corresponding to each sex (**Tables S5**)  Table S5. Female ferrets: MEGENA network module composition, related to Figure 4
Genes (412): ABCB4, ABCG4, ABR, ABTB2, ACADS, ACER3, ACSL5, ACVR1B, ACVRL1, ADAP1, ADGRG3, ADSL, AGPAT1, AIF1, AIFM2, ALDOA, AMPD3, ANKH, ANLN, ANO6, ANXA7, APBA3, ARF3, ARHGAP21, ARHGAP31, ARL8A, ARMCX2, ARMCX6, ARSK, ASAP3, ASIC1, ATP13A2, ATP2A2, ATP2C2, ATP6V0B, ATP6V0D1, ATP6V1A, ATP6V1C1, ATP6V1H, BCCIP, BCKDK, BCL2L11, BORA, BPI, BRCA1, BTD, BTG2, C11orf68, C1QB, C1QC, C7orf25, CA11, CAPZB, CCDC122, CCDC125, CCDC141, CCDC93, CD24, CD44, CDC16, CDC42BPB, CDKN1B, CEBPZ, CENPH, CERCAM, CERS4, CES2, CHD5, CHMP4A, CHP1, CITED2, CLCN7, CLDN11, CLEC4D, CLEC4E, CLMP, CMSS1, CNDP2, COA1, COL27A1, COP1, CPN1, CPVL, CREB3, CSF1R, CTDSP1, CTTNBP2NL, CYBC1, DBNDD2, DEDD, DGLUCY, DHRS11, DLST, DNAH7, DNAJA3, DNASE1L1, DNTT, DOCK1, DOLK, DPM2, DUSP18, ECT2L, EDEM1, EFS, EIF2AK2, EIF3J, ELOVL1, EMC4, EMILIN2, ENAH, ENG, ENO1, EPCAM, ERO1A, ETHE1, EXOC4, EZH2, F13A1, FAM133B, FAM171A1, FARSB, FILIP1L, FLII, FN1, FOXRED2, FPGT, FRMD4B, FZD4, G6PD, GALNT11, GBE1, GEMIN2, GNG12, GNL3, GNPAT, GNPTAB, GOLGA4, GPHN, GPNMB, GSN, GSR, GXYLT2, HEXB, HFE, HGF, HMGN1, HNRNPAB, HOXB6, HS1BP3, HSD17B12, HTR7, HTRA2, IGF2BP3, IL10RA, IL17RD, IL1R2, IMMP2L, INKA1, INPP5K, IRF4, ITPKC, JDP2, KLF4, KMO, L3MBTL4, LAPTM5, LARS2, LATS2, LCMT2, LEPROTL1, LHFPL2, LIMCH1, LMAN2, LMTK2, LRP8, LRRC25, LYPLA2, LYZ, M6PR, MACROH2A1, MAGIX, MAK, MAL, MANSC1, MAP1B, MAP2K3, MAP3K11, MAP3K13, MAPKAPK2, MARS2, MATCAP2, MATK, MFNG, MGAT3, MGAT5B, MGME1, MICALL2, MIF4GD, MITF, MLLT11, MMUT, MOB3B, MOSPD2, MPEG1, MPHOSPH10, MRAS, MRPS11, MSI2, MSRA, MST1, MTF2, MTPAP, MYBL1, MYL11, MYNN, MYOF, NAA15, NAALAD2, NACC2, NAGK, NAP1L2, NAP1L3, NAV1, NCF2, NDUFAF1, NDUFV3, NFATC2IP, NID1, NIF3L1, NMB, NOCT, NOD1, NOP58, NR1D2, NR1H3, NR1I3, NSMCE4A, NTMT1, NUFIP1, OBSL1, OLFM1, ORC5, OSGEP, P4HA1, PADI2, PAPSS1, PCYT1A, PDCD1, PDE8A, PDE8B, PDS5B, PDZD8, PFKFB3, PGAM5, PGD, PGK1, PIDD1, PIGZ, PISD, PITPNA, PKM, PLEKHB2, PLOD1, PLRG1, PLXNA4, PM20D2, PNKD, POC5, POGLUT1, POLR1A, POP5, PPARGC1B, PPFIBP2, PPIF, PRCP, PRKAR2B, PRR13, PSAP, PSTPIP1, PTPN12, PTPRO, PUS10, PXDC1, PYCARD, PYGO1, QKI, RAB1B, RAB31, RALY, RASSF4, RBM14, RGL1, RIN3, RIT1, RNF130, RNF144B, RNF217, RRAS, RRBP1, RREB1, RRN3, RTL5, RTN4RL1, RYR1, SANBR, SAP130, SASH1, SCAMP2, SDHA, SEC14L4, SERBP1, SESTD1, SETD9, SH3TC1, SIL1, SIRT2, SIRT4, SLC11A1, SLC16A13, SLC16A7, SLC1A5, SLC22A23, SLC22A4, SLC25A24, SLC25A44, SLC25A45, SLC37A2, SLC43A2, SLC66A1, SLC7A8, SLCO4C1, SMPDL3A, SNRNP40, SNTA1, SNX24, SNX33, SNX7, SOCS5, SPATA6, SPINT1, SPIRE1, SPRED1, SQLE, SRC, SRD5A3, SRFBP1, SRPK2, SRSF3, SRSF6, ST3GAL5, STXBP2, SUCLG1, SUCLG2, SWSAP1, SYNDIG1L, TBC1D2, TBC1D7, TCEANC, TCF7L2, THAP7, THBD, TIGD1, TLCD3A, TMEM115, TMEM156, TMEM177, TMEM179B, TMEM223, TMEM263, TMEM37, TMOD3, TNS3, TOM1, TOMM40L, TOMM70, TPP1, TPST1, TRAPPC6B, TRIO, TRPM4, TTC21A, TTLL11, TTLL8, TULP4, UQCRC1, USP48, VLDLR, WASHC5, WIPI1, YIF1A, ZBED5, ZBTB34, ZCCHC24, ZEB2, ZFAND5, ZFHX3, ZFP82, ZKSCAN5, ZNF215, ZNF329, ZNF385A, ZNF496, ZNF527, ZNF558, ZNF569, ZNF570, ZNF583, ZNF662, ZNF830, ZNF846, ZPR1, ZSCAN26

Column: mmc6.xlsx-TableS5-Unnamed_75
Caption: with increased granularity. We performed MEGENA on the transcriptomic data corresponding to each sex (**Tables S5**)  Table S5. Female ferrets: MEGENA network module composition, related to Figure 4
Genes (146): ABCA8, ABCC3, ABHD3, ABHD6, ACBD4, ADAP2, ADGRF5, ALDH1L2, APH1A, APLP2, APP, ARHGEF10L, ARSA, BLVRA, C1orf74, C2CD2L, C6orf132, CAMSAP2, CANX, CD93, CFHR5, CFP, CHN2, CIAO2A, CINP, CIPC, CMBL, CMKLR1, COBLL1, CPED1, CRTAP, CTSZ, CXCL13, CYFIP1, DEPTOR, DPY19L1, EML5, EPS8, ERG28, ERMP1, EXTL2, FAM131A, FCGRT, FKBP5, GAA, GALNS, GALNT7, GBA1, GLA, GLB1, GLS, GUSB, HACL2, HDHD5, HORMAD1, HSD3B7, HSPBAP1, IL11RA, IL17RE, ITGA9, KDELR1, L3HYPDH, LIPA, LPL, LRIG3, LRMDA, LRP3, LRPAP1, LRRC8C, LZIC, MANBA, MAPK11, MERTK, MFSD1, MGAT4B, MID2, MPC1, MTHFD1, MYDGF, MYL5, MYOM1, NAAA, NCEH1, NDN, NECAP2, NPC2, NPL, NRP2, NXT2, OGFOD3, PACS2, PARP3, PATZ1, PDIA5, PEMT, PGAP6, PLA2G15, PLBD2, PLD3, PNPLA6, PPIC, PPM1H, PPM1M, PPRC1, PTGES2, RBKS, RRP1B, S100P, SCAMP5, SCPEP1, SGSH, SHQ1, SHTN1, SINHCAF, SLC29A3, SLC33A1, SLC36A1, SLC38A10, SLC38A12, SLC39A7, SLC46A3, SLC48A1, SLC49A3, SLC4A11, SMIM14, SMU1, SNX1, STEAP3, SUMF1, SURF4, TES, TIMP1, TMEM106C, TMEM205, TMEM39A, TNFSF13, TRIM47, TSPAN12, TUBB6, TXNRD1, UGDH, USP53, VPS35L, ZBTB11, ZFP69B, ZNF287

Column: mmc6.xlsx-TableS5-Unnamed_76
Caption: with increased granularity. We performed MEGENA on the transcriptomic data corresponding to each sex (**Tables S5**)  Table S5. Female ferrets: MEGENA network module composition, related to Figure 4
Genes (36): CHST12, CORO2B, CPM, DAPK1, DMXL2, DNASE2, EML6, FAH, FGF10, HNMT, HNRNPLL, HSD17B11, ICMT, IDH1, IFT46, IL1R1, KIF13A, LRP1, LRP2, MEDAG, MYC, MYO5C, NOXRED1, OSBPL1A, OSBPL3, PCDHAC2, PLXNA1, RAB7B, RGS7BP, RXYLT1, S1PR2, SEMA6B, SERPINB8, SLC46A2, SLC7A7, TGFBI

Column: mmc6.xlsx-TableS5-Unnamed_77
Caption: with increased granularity. We performed MEGENA on the transcriptomic data corresponding to each sex (**Tables S5**)  Table S5. Female ferrets: MEGENA network module composition, related to Figure 4
Genes (50): ABLIM3, APOE, ARHGAP6, C1R, C1S, C4BPA, C7, CCDC80, CD163, CDH11, CFAP100, CLEC4G, COL1A1, COL1A2, COL3A1, COL5A2, COL6A1, COL6A2, COLEC12, CUBN, CYP2U1, DAB2, DCN, ECM2, EFEMP1, LIMA1, LYVE1, MAMDC2, MARCO, MLXIPL, MRC1, NCAM1, PCDH19, PDGFC, PKHD1L1, PLTP, PMP22, PROCR, SELENOP, SERAC1, SLC13A3, SOCS6, SPARC, SPARCL1, STAB1, STXBP1, TAF11, TIMD4, TNS1, VSIG4

Column: mmc6.xlsx-TableS5-Unnamed_78
Caption: with increased granularity. We performed MEGENA on the transcriptomic data corresponding to each sex (**Tables S5**)  Table S5. Female ferrets: MEGENA network module composition, related to Figure 4
Genes (77): ABCA3, ACO1, ACO2, ACTR1A, ATP23, CACNB2, CCDC82, CEP19, CLK1, CLK4, COX10, DAG1, DIPK2A, DNTTIP2, DOC2B, DPP3, E2F4, EXT2, FBXO45, FZD6, GATAD1, GGPS1, GORAB, HPS1, ING3, ITGAL, JRKL, KBTBD8, KCTD20, KPNA5, KRR1, LIG4, LIPT1, LLGL1, MEX3C, MRC2, MSANTD2, NELFCD, NFYB, NHLRC1, NOC3L, OGDH, PAOX, PAPOLG, PIF1, PPP1R8, PRR19, PTCD2, RAB33B, RBM34, RPL26L1, RPP40, RSRP1, SIPA1L3, SLC25A17, SMYD3, SNRNP48, SPRYD7, SRRD, TAB1, TBC1D9B, TBCCD1, TIGD4, TIPARP, TMA16, TMEM120A, TRMT61B, TSLIG1, TYW5, UPF3B, WDR81, ZFP36L2, ZNF24, ZNF260, ZNF285, ZNF420, ZNF821

Column: mmc6.xlsx-TableS5-Unnamed_79
Caption: with increased granularity. We performed MEGENA on the transcriptomic data corresponding to each sex (**Tables S5**)  Table S5. Female ferrets: MEGENA network module composition, related to Figure 4
Genes (13): COA7, DPH2, EIF1AD, FASTKD5, KAT5, KBTBD4, MED20, MFAP1, NCOA5, NOL6, SNAI1, TACO1, UMPS

Column: mmc6.xlsx-TableS5-Unnamed_80
Caption: with increased granularity. We performed MEGENA on the transcriptomic data corresponding to each sex (**Tables S5**)  Table S5. Female ferrets: MEGENA network module composition, related to Figure 4
Genes (31): ABHD14B, ACHE, ADCY1, BACE2, CAPN2, CARMIL1, CFAP96, CMTM3, COPB2, CTNNA1, DHRS7B, GTF2H3, MAP7D1, NLRX1, OXA1L, PIP4K2A, PLPP5, PPP2R1B, PRDX3, PSMD11, RPN2, RSBN1, SEC61A1, SND1, SNX17, TEX264, TIGD6, VANGL1, ZBTB24, ZNF165, ZSCAN2

Column: mmc6.xlsx-TableS5-Unnamed_81
Caption: with increased granularity. We performed MEGENA on the transcriptomic data corresponding to each sex (**Tables S5**)  Table S5. Female ferrets: MEGENA network module composition, related to Figure 4
Genes (54): ACVR1, ADCY9, AFG2A, AFMID, AGBL3, ATL1, BAIAP2L1, BMP1, BNIP1, C5AR2, CFAP53, CNGB1, CNTN4, DCAF10, DTWD2, DUSP22, ELFN2, EPHB4, ERN2, EXOSC5, FABP2, FBXO42, FOXP2, FSD2, GIPC1, LRCH1, LRRC46, LRRC8E, MAP2K5, MSH3, MVK, NARS2, NEK10, PDZD11, PLCD4, PPP1R1B, PREB, PRSS53, PTGES, RASIP1, RBM41, RNF8, SCN5A, SLC13A4, SLC24A1, SLC2A10, SLC35D4, SLC60A2, SLC9A5, SRL, STX6, TMTC2, UAP1L1, VSIG10L

Column: mmc6.xlsx-TableS5-Unnamed_82
Caption: with increased granularity. We performed MEGENA on the transcriptomic data corresponding to each sex (**Tables S5**)  Table S5. Female ferrets: MEGENA network module composition, related to Figure 4
Genes (325): ABHD16B, ACOT4, ADAMTS7, ADAT3, ADGRB1, ADO, AKAP17A, AKT1, AKT1S1, ALG12, ALKBH1, ALKBH5, ANKRD16, ANKRD54, AP5B1, AP5Z1, APC2, ARF1, ARHGAP4, ARHGAP45, ARID3B, ARRDC1, ARV1, AURKAIP1, BEND6, BEST1, BGLAP, BICDL2, BICRA, BLOC1S4, BLZF1, BOP1, BRD1, BTBD18, C19orf25, C1orf174, CACTIN, CALHM2, CAPN15, CAVIN1, CBFA2T3, CBX7, CCDC102A, CCDC184, CCDC9, CCNG1, CCR10, CD160, CDC42BPG, CEP131, CFAP410, CFAP95, CILP2, CIMAP1B, CLDN5, CNKSR1, COMMD1, COPZ1, CRACDL, CRELD2, CRTC2, CTDP1, CTU1, DAZAP1, DCP1B, DFFB, DMWD, DOHH, DOT1L, DPM3, DUS3L, DUSP19, DVL1, DYNC1LI2, EGLN1, EGLN2, EID1, ELMOD1, EMILIN1, ENOX1, ERF, EXOSC3, EXOSC4, FAAP100, FAHD1, FAM174A, FAM222B, FAM43A, FAM53A, FBXL15, FBXL18, FBXL19, FITM1, FIZ1, FKRP, FOSL1, FOXP4, FUT7, FZD1, FZR1, GALNTL5, GEMIN8, GID4, GLI4, GMDS, GPSM1, GRIN3B, HGH1, HIBCH, HNRNPA2B1, HSPBP1, IFI27L2, IGFALS, IGSF9, IMP3, INPP5E, IRAK1, IRF2BP1, ISCA2, JUND, KASH5, KDM4B, KISS1R, LMF1, LMNA, LMNB2, LRFN1, LRFN3, LRFN4, LRP11, LRRC56, LRRC61, LSP1, MAD1L1, MAMDC4, MAN1B1, MAP4K1, MAPK8IP1, MARCHF9, MARK4, MBD3, MBLAC1, MECP2, MED16, MEF2D, MEGF6, MESD, METTL27, MIB2, MLLT1, MMD, MPG, MPLKIP, MRFAP1L1, MRGBP, MRI1, MRPL24, MRPL53, MRPS30, MRPS34, MRTFA, MTX1, MXD4, MYPOP, MYZAP, MZF1, NAPRT, NCOR2, NDOR1, NDUFAF3, NDUFS7, NECAP1, NEURL2, NFIC, NLK, NOL4L, NPEPL1, NPTXR, NSUN5, NUMBL, OCIAD1, OPLAH, ORMDL2, P2RY8, PABIR1, PANX2, PCMT1, PCSK4, PELP1, PEX14, PHF2, PHF6, PHRF1, PIP5K1C, PITPNM1, PLEC, PMVK, PNPLA2, POGK, POLRMT, PPDPF, PPP1R35, PPP1R3E, PPP1R3F, PPP2R5B, PPP6R2, PROP1, PRR14, PRR7, PSCA, PTMS, PTPRCAP, PURA, RAB2B, RBM42, RCSD1, REPIN1, REX1BD, REXO1, RNF126, RNF166, RPLP2, RRP1, RSPH3, RUSC1, S1PR4, S1PR5, SAC3D1, SCRIB, SDF2L1, SDHAF1, SELENOI, SEMA4D, SETD1B, SF1, SF3A2, SFRP5, SFXN1, SH2B1, SH3BP1, SHARPIN, SIPA1, SIVA1, SKI, SLC25A22, SLC2A4RG, SLC35B1, SLC39A3, SLC45A3, SLC4A1AP, SLX9, SMPD1, SMURF2, SNAPC2, SNAPC4, SNRPA, SNTB1, SNU13, SPPL2B, SRARP, SREBF1, SREBF2, SRM, SRSF8, SSH3, STAM, STARD6, STX16, TADA2B, TAF4, TDRP, TEDC1, THUMPD1, THUMPD2, TIMM29, TIPRL, TMC6, TMC8, TMED5, TMEM129, TNFSF9, TOR1AIP2, TOX2, TREX2, TRIM26, TRIM27, TRMU, TUBGCP2, TYSND1, U2AF2, UBALD1, UBE2S, UBL4A, UBXN8, UQCC4, VASN, VPS51, XAB2, XRCC3, YJU2, YPEL3, YTHDF1, ZBTB45, ZC3H18, ZDHHC8, ZFP3, ZFPM1, ZNF189, ZNF207, ZNF219, ZNF23, ZNF311, ZNF316, ZNF319, ZNF322, ZNF444, ZNF469, ZNF598, ZNF668, ZNF689, ZNF703, ZNF784, ZNF835, ZNF865, ZNHIT2

Column: mmc6.xlsx-TableS5-Unnamed_83
Caption: with increased granularity. We performed MEGENA on the transcriptomic data corresponding to each sex (**Tables S5**)  Table S5. Female ferrets: MEGENA network module composition, related to Figure 4
Genes (261): ABCA7, ACAP1, ADCK5, AGPS, AHDC1, AKAP8L, ALX3, ANKRD13D, ANTKMT, ARF6, ARL8B, ARMC5, ASB13, ASPSCR1, ATG4B, ATN1, ATXN7L2, B3GALT4, BAHD1, BAMBI, BCAS4, BEGAIN, BICD2, BLOC1S2, BORCS6, BRAT1, BRD10, BRD3, BRF1, BTBD6, C2orf68, C8orf33, CAMSAP1, CAMTA2, CAVIN3, CBX2, CCDC174, CCDC61, CCDC92, CD320, CD70, CD99L2, CDC42, CDT1, CELA1, CEP170B, CFAP73, CHID1, CHLSN, CHPF, CHST7, CIRBP, CLPP, CNTROB, COLEC11, CPSF1, CROCC, CSKMT, CSTF2T, CXXC5, CYB561, DAP3, DAXX, DBP, DCAF15, DDX51, DHX33, DYNC1LI1, DYRK1B, E2F6, E4F1, EGR3, EHMT1, EME2, ENDOV, ENTREP3, EP400, EVL, EXD3, EXOC3L1, F8, FAM53B, FASN, FBRSL1, FBXL6, FBXO4, FBXW9, FLAD1, FNDC5, FOXK1, FPGS, FUZ, G3BP2, GAB3, GALK1, GCLC, GFER, GIGYF1, GPAA1, GPBP1, GRAMD4, GTPBP3, GTPBP6, HNRNPA0, HSD11B1L, IL18BP, INCA1, INPP1, INTS4, KANK3, KCND3, KCNS1, KDM8, KLC3, KLHL17, KMT5C, KRTCAP3, KTN1, LAT, LHPP, LRRC45, LSM14B, LTBP3, LZTS2, MAP1S, MAPK7, MED22, MED25, MEGF8, METTL25B, MIER2, MLEC, MON1A, MRPL12, MRPL38, MRPL4, MRPS26, MTA1, MYG1, MYO1G, N4BP3, NACC1, NAT14, NAXD, NELFA, NFKBIL1, NKPD1, NOB1, NOSIP, NOXA1, NPDC1, NR2F6, NUDCD3, NYX, PAK4, PAQR6, PBXIP1, PCED1A, PCNT, PDCD6, PEX10, PEX6, PFKL, PIEZO1, PIGC, PIGQ, PKD1, PLD4, PMF1, POFUT2, PPP1R13L, PPP1R37, PPP2CA, PRR12, PRRT1, PTP4A3, PUS1, PYCR3, QTGAL, RAB13, RABEP2, RABL6, RAPGEF1, RCOR3, REXO4, RIC8A, RNPEPL1, RRP7A, SAFB, SAFB2, SAR1A, SAV1, SBF1, SCAMP4, SCAP, SH2D2A, SIRT3, SLC25A25, SLC33A2, SLC35E1, SLC4A2, SLC68A1, SLCO4A1, SMAD6, SNRNP70, SNRPB, SNW1, SOX8, SPNS1, SRR, SRSF4, SSBP4, STAG3, STMN3, SURF6, SUV39H2, SYNGR3, TAF1C, TAMALIN, TBC1D10C, TCF3, TELO2, TEPSIN, THAP11, TIMM22, TLE5, TMED1, TMED9, TMEM102, TMEM132A, TMEM134, TMEM192, TONSL, TP73, TRABD, TRIM11, TRIM41, TRIM46, TRMT1, TTC34, TTLL12, TTYH1, TUBGCP6, UCKL1, UNG, URGCP, VAMP3, WDR18, WDR48, WDR74, WIZ, ZBTB17, ZBTB4, ZCCHC14, ZFYVE21, ZHX3, ZNF250, ZNF358, ZNF653, ZNF71, ZNF786

Column: mmc6.xlsx-TableS5-Unnamed_84
Caption: with increased granularity. We performed MEGENA on the transcriptomic data corresponding to each sex (**Tables S5**)  Table S5. Female ferrets: MEGENA network module composition, related to Figure 4
Genes (54): ABHD18, ACSM3, ANGEL2, CCDC175, CCDC66, CCP110, CHEK1, CSPP1, DNAI7, DORIP1, FASTKD1, FNBP4, GCC1, GEN1, GGNBP2, IMPACT, ISG20L2, KBTBD2, KCTD5, KLHDC2, LACTB2, LUC7L3, MAPDA, MARCHF7, MOCS2, MOGS, NUDT12, ODR4, PHC2, PNISR, POLI, PROSER1, PRPF38B, PRPF39, PRSS12, PTBP2, PTPN22, RANBP6, RBM39, RND2, SAP30BP, SREK1, SRSF1, TBC1D20, THAP6, TIA1, TIAL1, TRA2A, USP16, ZBTB26, ZC3H7A, ZNF566, ZNF567, ZUP1

Column: mmc6.xlsx-TableS5-Unnamed_85
Caption: with increased granularity. We performed MEGENA on the transcriptomic data corresponding to each sex (**Tables S5**)  Table S5. Female ferrets: MEGENA network module composition, related to Figure 4
Genes (53): ANKRD13C, AP3S1, AP5M1, AXDND1, BROX, CAPRIN1, CCDC126, CHMP1A, DBF4, DECR1, DNAJB14, EBAG9, ELMOD2, FNDC3A, FUBP3, GABPA, GOLT1B, GOPC, GPR160, GRAMD1B, INSIG2, KATNBL1, MIER3, MRPS35, MTDH, POT1, PPP4R3A, PPP6C, RAB11FIP2, RCHY1, RFC4, RHOF, RHOT1, RWDD4, SASH3, SENP6, SGPP1, SLC10A7, SLC25A46, SPPL2A, SREK1IP1, STXBP3, SYNC, TMEM168, TMEM209, TMEM260, TMEM38B, TMEM67, TMEM69, TRDMT1, UBE2J1, UBL3, UNC50

Column: mmc6.xlsx-TableS5-Unnamed_86
Caption: with increased granularity. We performed MEGENA on the transcriptomic data corresponding to each sex (**Tables S5**)  Table S5. Female ferrets: MEGENA network module composition, related to Figure 4
Genes (42): ABHD13, ABRAXAS1, ACSF3, AXIN1, CLPTM1L, COPRS, CORO1A, CRBN, CSK, CTBP1, EIF3G, ELP5, HAUS2, JKAMP, KARS1, MCRS1, METTL15, NSFL1C, PIAS4, PKN1, PRKCSH, PRPF6, RMND5B, RNPC3, RRAGD, SART1, SLC38A9, SLC9D1, TGIF2, THAP4, TMEM144, TMEM186, TMEM41B, TSLIG2, TUBB3, UBLCP1, VPREB1, VPS72, WDR83, WSB1, ZNF410, ZRANB2

Column: mmc6.xlsx-TableS5-Unnamed_87
Caption: with increased granularity. We performed MEGENA on the transcriptomic data corresponding to each sex (**Tables S5**)  Table S5. Female ferrets: MEGENA network module composition, related to Figure 4
Genes (24): CMPK1, DAD1, GLRX2, HDIP1, HPRT1, INPP5D, NCK1, PINX1, PSMD10, RIPOR2, RNASEH2B, SCOC, SEC22B, SKP1, SYCP2, TIGAR, TIMM17A, TM2D1, TRAPPC12, TTC1, UBE2B, UBE2K, UCHL5, YIPF4

Column: mmc6.xlsx-TableS5-Unnamed_88
Caption: with increased granularity. We performed MEGENA on the transcriptomic data corresponding to each sex (**Tables S5**)  Table S5. Female ferrets: MEGENA network module composition, related to Figure 4
Genes (50): ABHD16A, AMBRA1, AP4S1, ARPP19, ASF1A, ATG10, BET1, C1D, C2orf76, CARNMT1, CBFB, CCNC, CDCA7, CDK7, CEP20, CNIH1, CNOT7, DCUN1D5, DPM1, EIF1B, FAM216A, FBXO8, GKAP1, GMCL1, GMPR2, INTS3, KLHL24, KLHL28, LIN7C, LRRC39, LYSMD3, MAGOHB, MANEA, MTF2, N4BP2, OSBPL8, PIGH, POLK, PSMG2, RFK, SEPTIN12, SIN3A, SIN3B, SPCS2, TAF13, TBC1D15, TGFBRAP1, TMEM68, UFL1, ZCCHC10

Column: mmc6.xlsx-TableS5-Unnamed_89
Caption: with increased granularity. We performed MEGENA on the transcriptomic data corresponding to each sex (**Tables S5**)  Table S5. Female ferrets: MEGENA network module composition, related to Figure 4
Genes (9): CDC123, ERH, NDUFS4, SDHAF3, SMIM8, SUGT1, TMEM126A, TRIAP1, ZC3H15

Column: mmc6.xlsx-TableS5-Unnamed_90
Caption: with increased granularity. We performed MEGENA on the transcriptomic data corresponding to each sex (**Tables S5**)  Table S5. Female ferrets: MEGENA network module composition, related to Figure 4
Genes (24): BUB1B, CCNB2, CDCA3, CENPE, CENPN, DDIAS, DEPDC1, DLGAP5, DSCC1, E2F7, FANCE, HMMR, KIF22, MTHFD2, NCAPG, NCAPH, NEK2, NUF2, RACGAP1, SHCBP1, SHOC1, SPC24, TK1, TOP2A

Column: mmc6.xlsx-TableS5-Unnamed_91
Caption: with increased granularity. We performed MEGENA on the transcriptomic data corresponding to each sex (**Tables S5**)  Table S5. Female ferrets: MEGENA network module composition, related to Figure 4
Genes (9): CKAP2, DCK, DIAPH3, IL20RB, TYMS, UBE2T, UHRF1, WDR62, ZNF367

Column: mmc6.xlsx-TableS5-Unnamed_92
Caption: with increased granularity. We performed MEGENA on the transcriptomic data corresponding to each sex (**Tables S5**)  Table S5. Female ferrets: MEGENA network module composition, related to Figure 4
Genes (31): ANKLE1, ASPM, AURKB, CCNA2, CCNF, CDC20, CDCA2, CDK1, CLSPN, DEPDC1B, DTL, E2F8, ERCC6L, KCNK7, KIF11, KIF14, KIF15, KIF23, KNL1, KNTC1, MCM10, MCM4, MTFR2, NEIL3, PCLAF, PLK1, POLQ, RECQL4, SGO2, SKA1, SNX15

Column: mmc6.xlsx-TableS5-Unnamed_93
Caption: with increased granularity. We performed MEGENA on the transcriptomic data corresponding to each sex (**Tables S5**)  Table S5. Female ferrets: MEGENA network module composition, related to Figure 4
Genes (9): ACOXL, ASF1B, CCL5, FABP3, GINS1, GZMA, IL12RB1, KIF2C, MCM2

Column: mmc6.xlsx-TableS5-Unnamed_94
Caption: with increased granularity. We performed MEGENA on the transcriptomic data corresponding to each sex (**Tables S5**)  Table S5. Female ferrets: MEGENA network module composition, related to Figure 4
Genes (195): ABCA6, ABCG1, ADAT1, ADGRG6, ADSS1, AHRR, ANGPTL6, ANKRD13B, ANKRD22, ANPEP, ANXA9, APOF, APOL5, ARAP2, ATF3, AXL, BAG3, BAG4, BAK1, BCL2L13, BHLHE40, BRCC3, BST2, CACNA1H, CAPG, CASP10, CCL8, CDC42EP3, CHRNB1, CNNM4, CNPY3, COG4, COPS7A, CSF1, CTRL, DDB2, DDX60, DHX58, DSN1, EBF4, EIF2B1, ENPP5, EPSTI1, ESR1, ESRP1, ETV7, EXT1, FAP, FAS, FCGBP, FCRL2, FDFT1, FHIP2A, FKBP1B, FMO5, FOXP3, FRMD5, FUCA2, FUT4, GABARAP, GATAD2A, GATM, GLTP, GNA13, GPATCH11, GPR33, GPR68, HDAC3, HELZ2, HERC6, HSH2D, HYCC2, IFI27, IFIT2, IFIT3, IGSF11, IL23A, IL33R, INPP5J, INSR, IQGAP2, IRF1, IRF9, KCNA2, KIAA1143, KLHL32, KLRG2, KYAT3, LDLRAD4, LGALS3BP, LIF, LMTK1, LY6E, MALSU1, MAMLD1, MAP7D2, MCL1, METTL1, MRPL49, MX1, MX2, NEDD4, NEURL3, NFKBIA, NLRC5, NR3C1, NTAN1, NUDT1, NUP205, OAS2, OAS3, OASL, OLFML3, P2RY11, P4HA3, PANX1, PARM1, PARP14, PARP9, PDE12, PDGFRB, PDZK1, PIP4K2C, PLK3, PLPBP, PML, PSME3IP1, RAB29, RAB3GAP1, RAB8A, RASL11A, RBBP6, RBCK1, RBSN, RCN2, RICTOR, RIGI, RIPK2, RIPOR3, RNF114, RNF213, RPS6KA5, RSAD2, RTP3, RTP4, SAMD9L, SAMHD1, SECTM1, SLC12A7, SLC25A35, SLC25A48, SLC43A3, SLC49A4, SMARCA4, SPAG1, SPG11, SPRY1, ST7L, STAT2, STMN1, STRIP1, TAF4B, TAGLN, TAP1, TGDS, TIRAP, TLE3, TLR2, TMEM204, TMEM229B, TMEM71, TMIGD2, TMPRSS2, TRAFD1, TRANK1, TRIM21, TRIM25, TRIM5, TSC22D2, TSC22D3, TTC17, TVP23A, UBE2Z, VWCE, WARS1, WDR4, WNK1, YWHAQ, ZBP1, ZBTB47, ZNF174, ZNF582, ZNF618, ZNFX1, ZNRF3
